Paper: PMC10726033
Source: Rummagene, which extracts columns of genes from supplementary tables. Genes are given as human symbols even where the study used another organism, and not in the table's order.

Column: DataSheet_1.docx-1-Gene
Caption: qPCR Master Mix (G3320, Servicebio, China). Detailed information on primer sequences is shown in **Supplementary Table 1**  Click here for additional data file
Genes (8): SEMA3A COL7A1 TAGLN CLDN5 RETSAT LDHA MAP2K2 TBC1D1
